Paper: PMC10857940 (part 2 of 2)
Gene lists read by software from the paper's tables and supplementary files (Rummagene). Names were converted to human gene symbols, whatever the organism studied; row order is not kept.

Column: 41388_2023_2923_MOESM2_ESM.xlsx-Sheet1-gene_id
Genes (1188): AARS1, AARSD1, ABCB1, ABCC3, ABCC6, ABCG1, ACAD11, ACADS, ACAP3, ACAT1, ACBD4, ACCS, ACP6, ACSF2, ACSM3, ACTA2, ACTRT3, ACY1, ACY3, ADAMTS1, ADAMTS10, ADAMTS8, ADAMTSL4, ADGRB1, ADGRD1, ADGRG1, ADGRG2, ADM2, ADNP, ADORA1, ADSS1, AGT, AHRR, AIDA, AK7, AK9, AKR1C1, AKR1C2, AKR1C4, ALDH1L2, ALDH3A1, ALDH6A1, ALOX15, ALOX5, ALPI, ALPK2, ALPP, AMBP, AMDHD1, AMH, AMIGO1, AMIGO2, AMOTL2, AMT, ANG, ANGPTL4, ANK1, ANK3, ANKAR, ANKFN1, ANKRD1, ANKRD11, ANKRD9, ANO3, ANO9, ANOS1, ANXA2R, ANXA3, ANXA9, AOX1, AP1M2, AP3S2, APH1B, APLF, APLP1, APOC3, APOLD1, AQP7, ARC, ARFGEF3, ARG2, ARHGAP11B, ARHGAP20, ARHGAP23, ARHGAP29, ARHGAP33, ARHGAP42, ARHGEF33, ARHGEF37, ARHGEF40, ARHGEF6, ARMCX2, ARMCX3, ARPIN, ARSJ, ARX, ASAP3, ASIC3, ASNS, ASS1, ATF4, ATF5, ATG16L2, ATP13A3, ATP1B3, ATP6V0A4, ATP6V1C2, ATP8B4, AUTS2, AVIL, AXIN2, BAIAP3, BBC3, BBX, BCL2L11, BCL2L2, BDKRB2, BDNF, BEST3, BHLHE40, BIK, BIRC7, BMAL1, BMP4, BMP5, BNIP3L, BRICD5, BTBD3, BTG1, BTG2, BTN2A2, C11orf86, C17orf113, C18orf32, C1QL4, C1RL, C1S, C3, C3orf18, C4BPA, C5, CA11, CA8, CA9, CACFD1, CACNA1B, CACNA1C, CACNA1D, CACNA1G, CACNA1H, CACNB2, CACNB4, CAMK2N1, CAMTA2, CAPN5, CAPS, CARHSP1, CARNS1, CARS1, CASKIN1, CASP1, CASP9, CAV1, CAV2, CAVIN1, CAVIN2, CBL, CBS, CBX4, CBX7, CBY1, CCDC15, CCDC191, CCDC24, CCDC78, CCDC85A, CCDC86, CCL2, CCL26, CCN1, CCN2, CCNB1IP1, CCND1, CCND2, CCNL2, CCPG1, CD24, CD274, CD33, CD82, CD83, CDC42EP3, CDH12, CDH13, CDH17, CDH2, CDHR5, CDK10, CDK14, CDK18, CDKN1A, CEBPB, CEBPG, CELF5, CERS1, CERS4, CFAP221, CFAP74, CFB, CGREF1, CHAC1, CHD5, CHST2, CHST6, CIDEC, CIMAP1B, CIRBP, CITED2, CKMT1A, CKMT1B, CLCNKA, CLDN15, CLDN7, CLEC2D, CLGN, CLIP2, CLMN, CLPTM1L, CLRN3, CMKLR2, CNGB1, CNOT6L, CNTFR, CNTNAP3B, COL12A1, COL15A1, COL1A1, COL25A1, COL5A1, COL5A3, COL9A2, COL9A3, COMP, COXFA4L2, CPA4, CPAMD8, CPEB3, CPED1, CPM, CPS1, CPZ, CRACDL, CRAT, CREB3L3, CREB5, CREBRF, CREG2, CRISPLD1, CRISPLD2, CRMP1, CRY2, CRYAB, CRYBG1, CRYL1, CSAG1, CSTA, CT45A5, CTH, CTSB, CTSS, CUL9, CXCL2, CXCL3, CXCR4, CXXC4, CYFIP2, CYP2R1, CYP4F12, CYP4F3, DAG1, DAPK3, DAPP1, DCAF17, DCN, DCST2, DDC, DDIT3, DDIT4, DDX47, DDX60, DEFB1, DENND2D, DENR, DEPTOR, DET1, DGKH, DGKQ, DGLUCY, DHDH, DHRS1, DHRS2, DHRS3, DIRAS1, DISC1, DKK1, DLC1, DNAAF3, DNAH1, DNAH17, DNAJA1, DNAJC6, DNER, DOCK2, DOCK3, DOCK8, DOP1B, DORIP1, DPP10, DPPA2, DPYSL2, DRGX, DSC2, DSC3, DUSP3, DYNC1I1, DYNLT2, ECEL1, EDA, EFCAB12, EFEMP1, EFHD1, EFNA3, EFNB2, EGLN3, EIF4E3, EIF4EBP1, ELAPOR1, ELMO3, ELN, EML2, EMP1, ENO3, ENTPD2, EPB41L3, EPB41L4A, EPCAM, EPHA2, EPHX2, EPS8L3, ERBB3, ERBB4, ERFE, ERG, ERN1, ERV3-1, ESPN, ETNPPL, EVA1A, EVPLL, EYA4, F10, FAAH2, FAM13C, FAM167A, FAM217B, FAM219B, FAM227A, FBF1, FBLN5, FBN1, FBN2, FBXO32, FBXO4, FBXO43, FER, FGF11, FGF13, FGF2, FGFBP1, FGFR2, FHL1, FJX1, FLT3LG, FNDC10, FOSL1, FOXC1, FOXC2, FOXN4, FOXO6, FRMD3, FRMD4B, FRMD6, FRMD8, FRMPD4, FSCN2, FSTL1, FXYD3, FXYD4, FZD10, GAB1, GABBR1, GABRD, GAGE12D, GAGE12J, GAGE13, GAL3ST1, GALNT13, GALNTL6, GALT, GARNL3, GARS1, GATA5, GBP2, GCHFR, GDF15, GDF6, GEM, GET1-SH3BGR, GFPT1, GJB2, GJB3, GKAP1, GLCE, GLIS3, GNAO1, GNAZ, GNG7, GOLGA8A, GOLGA8B, GOLT1B, GPC2, GPC4, GPC5, GPCPD1, GPNMB, GPR153, GPR160, GPR173, GPR35, GPR63, GPR68, GPT, GPT2, GRAMD4, GRB10, GRB14, GRTP1, GSTA4, GSTO2, GSTT2, GTPBP2, GTSF1, GXYLT2, GYG2, H1-0, H2BC26, H2BC4, H2BC9, H4C14, H4C15, H6PD, HAL, HAP1, HAS2, HBEGF, HCN3, HDAC9, HEBP2, HEG1, HERPUD1, HES4, HEY2, HFE, HGD, HHLA2, HIVEP3, HLA-F, HMCN2, HMGA2, HNF4A, HOOK2, HOXA1, HOXB3, HOXB9, HPD, HS6ST3, HSD17B13, HSF4, HSP90AA1, HSPA8, HSPB1, HSPB6, HSPH1, HTR1D, HTR2C, HYAL3, HYKK, ICAM1, IDH1, IFFO2, IFI16, IFI27, IFIH1, IGF2BP2, IGFBP3, IGIP, IL11RA, IL17REL, IL18, IL1R1, IL20RB, IL4R, IL7R, INHBB, INHBE, INKA2, INPP5J, INSIG2, INSL4, IQCH, IRAK1BP1, IRF5, IRF6, IRF7, IRX3, ISG20, ISL1, ISL2, ITGA2B, ITGA7, ITGAD, ITGB2, ITPRIP, JAG1, JAK3, JMY, KALRN, KANK4, KCNAB2, KCND3, KCNH3, KCNH5, KCNIP3, KCNJ18, KCNK6, KCNMB4, KCNQ1, KCTD13, KDM6B, KDM7A, KHK, KIAA0319, KIF16B, KIF17, KIF21B, KIRREL1, KIZ, KLC4, KLF12, KLF4, KLF8, KLHDC7A, KLHDC9, KLHL11, KLHL24, KLK1, KLLN, KMT5C, KNDC1, KPNA7, KREMEN1, KRT15, KRT17, KRT34, KRT8, KRT80, KRT9, KSR1, LAMA3, LAMB3, LAMC2, LAT2, LCN10, LCN15, LDHD, LGR4, LHFPL6, LIMA1, LINGO2, LIPT1, LMNTD2, LMX1B, LOC114841035, LRMDA, LRRC15, LRRC31, LRRC55, LRRC8D, LTBP4, LUZP2, MAB21L4, MAFA, MAFK, MAGEA12, MAGEB17, MAGEB2, MAGED1, MAMDC2, MAMDC4, MAMLD1, MAP3K12, MAPK8IP1, MARCOL, MARS1, MARVELD2, MASP1, MAST1, MATR3, MB, MB21D2, MCC, MDFIC, MDGA1, MDK, MECOM, MEGF6, MEIS2, METTL15, MFNG, MGAT4A, MGAT5, MIA2, MIB2, MISO1, MISP3, MLC1, MLXIPL, MMD, MOGAT3, MOSPD3, MPP7, MPZL2, MRNIP, MRPL30, MSLN, MSRB3, MST1, MT1E, MT1X, MTMR11, MTNAP1, MUC16, MUC5B, MXI1, MYC, MYL9, MYLK, MYO15B, MYO1A, MYO7B, MYPN, MZF1, N4BP3, NAA11, NAT16, NCCRP1, NDUFAF8, NEBL, NEK10, NEU3, NFIL3, NGEF, NIBAN1, NICN1, NIPA1, NKTR, NKX3-2, NMNAT3, NMRK1, NNMT, NOG, NOSTRIN, NOXA1, NPHS1, NPIPA1, NPIPA5, NPIPA6, NPIPA7, NPIPA8, NR4A2, NR4A3, NREP, NRG2, NRL, NRTN, NRXN2, NRXN3, NTN4, NUDT7, NUPR1, NWD1, NXPH4, OASL, OBSCN, ODAD3, OGFRL1, OLFML1, OLR1, OPLAH, OPTN, ORAI2, OSBPL10, OSBPL6, OSR2, OTOG, OTUD7A, OVGP1, P2RX5, P4HA3, PABPC1L, PAGE1, PAIP2B, PAN2, PAOX, PAPLN, PAPPA, PAPPA2, PAPSS2, PAQR6, PAQR8, PARP10, PARP3, PAX6, PC, PCDH1, PCDH12, PCDH7, PCDH9, PCK1, PCK2, PCSK1, PCSK4, PCYOX1L, PDE10A, PDE1A, PDE7B, PDGFD, PDK1, PDK3, PDK4, PDLIM3, PDXP, PDZD2, PDZD7, PDZK1IP1, PELI2, PER2, PEX11G, PFKFB4, PGF, PGM2L1, PGPEP1, PHF21A, PHGDH, PHLDA2, PHPT1, PHYKPL, PID1, PIGZ, PILRA, PIMREG, PIP5K1B, PIP5KL1, PKD1, PKD2, PLAC8, PLAT, PLBD1, PLCB1, PLCD1, PLCH1, PLCH2, PLEKHA5, PLEKHG1, PLEKHG5, PLIN4, PLK2, PLSCR4, PLXNA3, PMAIP1, PMCH, PMF1-BGLAP, PMM1, PNCK, PNMA2, PNPLA7, POLR1G, POPDC1, POU2F3, PPARGC1A, PPFIA4, PPM1H, PPP1R14D, PPP2R2B, PPP2R5B, PRDM16, PRDM6, PRKCB, PRKD1, PRODH, PROS1, PRPF40B, PRPH, PRR15, PRRT2, PRSS16, PRTG, PRTN3, PRX, PSAPL1, PSAT1, PSMB9, PSMD1, PSPH, PTCH2, PTGDS, PTGES, PTGES3L-AARSD1, PTGS2, PTK2B, PTK6, PTN, PTP4A1, PTP4A3, PTPN13, PTPRB, PTPRH, PTPRU, PXK, PXMP4, PXYLP1, PZP, QPRT, QRICH2, R3HDM2, RAB11FIP4, RAB17, RAB26, RAB37, RAD54L2, RADX, RAPGEF2, RASA4, RASA4B, RASAL2, RASGEF1B, RASGRP2, RASSF6, RBCK1, RC3H1, RCOR2, RDH5, RFX3, RGL3, RGS11, RGS2, RGS5, RHBDL1, RHBDL2, RHBDL3, RHEBL1, RHOU, RHPN1, RIGI, RIMKLA, RIPK4, RMI2, RNASE4, RND1, RND3, RNF146, RNF157, RNF182, RNF187, RNF223, RNF39, RNF4, RNF43, ROM1, ROR1, RORC, RREB1, RTKN2, RTN2, RUNDC3B, RWDD2A, S100A14, S100A3, S100P, S100PBP, S1PR1, SAMD11, SAMD12, SARS1, SAT1, SATB1, SCARA5, SCIN, SCN4A, SCNN1A, SCNN1D, SCUBE1, SDC2, SDR16C5, SEC31B, SELENBP1, SELENOP, SEMA3A, SEMA5A, SEMA7A, SEPSECS, SEPTIN1, SEPTIN3, SERPINB1, SERPINF2, SERPINH1, SERTAD4, SESN2, SESN3, SETDB2, SEZ6L2, SGCZ, SGK1, SGSM1, SH2D3C, SH2D6, SH3BGRL2, SH3BP2, SH3GL2, SH3TC1, SH3TC2, SHC2, SHD, SHFL, SHOX2, SIAE, SIRPA, SLC12A1, SLC19A1, SLC22A4, SLC23A1, SLC25A27, SLC25A36, SLC25A42, SLC25A45, SLC27A1, SLC27A2, SLC27A6, SLC29A4, SLC2A13, SLC35E2B, SLC38A3, SLC43A1, SLC50A1, SLC51B, SLC67A1, SLC6A15, SLC6A16, SLC6A9, SLC7A2, SLC7A7, SLCO1B3, SLCO2B1, SLFN5, SLIT1, SMC1B, SMOC1, SMOX, SMPD3, SMPDL3A, SNAI2, SNAP25, SNED1, SNURF, SNX15, SOAT1, SOCS3, SORBS1, SORBS2, SOX17, SOX7, SOX9, SP5, SPAG4, SPHK1, SPINK1, SPINK5, SPINK6, SPIRE2, SPMIP4, SPOCK1, SPRY1, SRM, ST6GALNAC2, STARD5, STARD9, STC2, STOX1, STRA6, STX11, STX1A, STXBP6, SULT1A3, SUSD2, SVEP1, SVOPL, SYT17, SZRD1, TAGLN, TBC1D3D, TBC1D5, TBX19, TC2N, TCEA2, TCEA3, TCEANC, TCF20, TCF7, TCF7L1, TCIRG1, TCN2, TCP11L2, TDRD9, TEF, TEKTIP1, TENT5B, TENT5C, TESC, TESK2, TGFA, TGFB2, TGIF2, TGM1, THBS1, THEM5, THSD4, TINAGL1, TJP3, TLCD2, TLE4, TLL2, TLR3, TM4SF5, TMC4, TMEM116, TMEM156, TMEM158, TMEM253, TMEM37, TMEM40, TMEM47, TMEM52, TMEM52B, TMEM79, TMEM9, TMEM91, TMPRSS4, TMPRSS9, TMT1A, TNC, TNFRSF10D, TNFRSF12A, TNFRSF1B, TNFRSF21, TNFRSF25, TNFRSF9, TNNC1, TNS4, TNXB, TOMM40L, TOX3, TP73, TPD52L1, TPPP, TRABD2B, TRAF1, TRANK1, TRIB3, TRIM10, TRIM15, TRIM2, TRIM36, TRIML2, TRPM4, TSC22D3, TSHZ2, TSNARE1, TSPAN1, TSPAN18, TSSK6, TTLL1, TUBB2B, TUBE1, TUBG2, TXLNA, TXNIP, TXNRD1, UBASH3B, UBD, UBFD1, UBTD1, ULBP1, ULK1, UNC5B, UPK3B, UPRT, USH1C, UTRN, VAV3, VEGFA, VEPH1, VGLL3, VIL1, VIPR2, VPS37D, VWA7, WDR31, WDR72, WDR77, WDR90, WFDC1, WFIKKN1, WNT5A, WNT6, WTIP, XAGE2, XBP1, XYLT1, YAP1, YARS1, YJU2B, YPEL2, YPEL3, YPEL4, YPEL5, ZACN, ZBED8, ZBTB37, ZBTB46, ZBTB7C, ZC3H6, ZDBF2, ZDHHC1, ZDHHC2, ZFP3, ZFP62, ZFP90, ZMAT1, ZNF140, ZNF213, ZNF250, ZNF251, ZNF311, ZNF365, ZNF391, ZNF395, ZNF396, ZNF397, ZNF420, ZNF449, ZNF467, ZNF48, ZNF497, ZNF501, ZNF514, ZNF524, ZNF575, ZNF621, ZNF713, ZNF75A, ZNF76, ZNF778, ZNF821, ZNF84, ZNF862, ZNFX1, ZNRD2, ZSWIM9

Column: 41388_2023_2923_MOESM2_ESM.xlsx-Sheet1-gene_name
Genes (1185): AARS1, AARSD1, ABCB1, ABCC3, ABCC6, ABCG1, ACAD11, ACADS, ACAP3, ACAT1, ACBD4, ACCS, ACP6, ACSF2, ACSM3, ACTA2, ACTRT3, ACY1, ACY3, ADAMTS1, ADAMTS10, ADAMTS8, ADAMTSL4, ADGRB1, ADGRD1, ADGRG1, ADGRG2, ADM2, ADNP, ADORA1, ADSS1, AGT, AHRR, AIDA, AK7, AK9, AKR1C1, AKR1C2, AKR1C4, ALDH1L2, ALDH3A1, ALDH6A1, ALOX15, ALOX5, ALPI, ALPK2, ALPP, AMBP, AMDHD1, AMH, AMIGO1, AMIGO2, AMOTL2, AMT, ANG, ANGPTL4, ANK1, ANK3, ANKAR, ANKFN1, ANKRD1, ANKRD11, ANKRD9, ANO3, ANO9, ANOS1, ANXA2R, ANXA3, ANXA9, AOX1, AP1M2, AP3S2, APH1B, APLF, APLP1, APOC3, APOLD1, AQP7, ARC, ARFGEF3, ARG2, ARHGAP20, ARHGAP23, ARHGAP29, ARHGAP33, ARHGAP42, ARHGEF33, ARHGEF37, ARHGEF40, ARHGEF6, ARMCX2, ARMCX3, ARPIN, ARSJ, ARX, ASAP3, ASIC3, ASNS, ASS1, ATF4, ATF5, ATG16L2, ATP13A3, ATP1B3, ATP6V0A4, ATP6V1C2, ATP8B4, AUTS2, AVIL, AXIN2, BAIAP3, BBC3, BBX, BCL2L11, BCL2L2, BDKRB2, BDNF, BEST3, BHLHE40, BIK, BIRC7, BMAL1, BMP4, BMP5, BNIP3L, BRICD5, BTBD3, BTG1, BTG2, BTN2A2, C11orf86, C17orf113, C18orf32, C1QL4, C1RL, C1S, C3, C3orf18, C4BPA, C5, CA11, CA8, CA9, CACFD1, CACNA1B, CACNA1C, CACNA1D, CACNA1G, CACNA1H, CACNB2, CACNB4, CAMK2N1, CAMTA2, CAPN5, CAPS, CARHSP1, CARNS1, CARS1, CASKIN1, CASP1, CASP9, CAV1, CAV2, CAVIN1, CAVIN2, CBL, CBS, CBX4, CBX7, CBY1, CCDC15, CCDC191, CCDC24, CCDC78, CCDC85A, CCDC86, CCL2, CCL26, CCN1, CCN2, CCNB1IP1, CCND1, CCND2, CCNL2, CCPG1, CD24, CD274, CD33, CD82, CD83, CDC42EP3, CDH12, CDH13, CDH17, CDH2, CDHR5, CDK10, CDK14, CDK18, CDKN1A, CEBPB, CEBPG, CELF5, CERS1, CERS4, CFAP221, CFAP74, CFB, CGREF1, CHAC1, CHD5, CHST2, CHST6, CIDEC, CIMAP1B, CIRBP, CITED2, CKMT1A, CKMT1B, CLCNKA, CLDN15, CLDN7, CLEC2D, CLGN, CLIP2, CLMN, CLPTM1L, CLRN3, CMKLR2, CNGB1, CNOT6L, CNTFR, CNTNAP3B, COL12A1, COL15A1, COL1A1, COL25A1, COL5A1, COL5A3, COL9A2, COL9A3, COMP, COXFA4L2, CPA4, CPAMD8, CPEB3, CPED1, CPM, CPS1, CPZ, CRACDL, CRAT, CREB3L3, CREB5, CREBRF, CREG2, CRISPLD1, CRISPLD2, CRMP1, CRY2, CRYAB, CRYBG1, CRYL1, CSAG1, CSTA, CT45A5, CTH, CTSB, CTSS, CUL9, CXCL2, CXCL3, CXCR4, CXXC4, CYFIP2, CYP2R1, CYP4F12, CYP4F3, DAG1, DAPK3, DAPP1, DCAF17, DCN, DCST2, DDC, DDIT3, DDIT4, DDX47, DDX60, DEFB1, DENND2D, DENR, DEPTOR, DET1, DGKH, DGKQ, DGLUCY, DHDH, DHRS1, DHRS2, DHRS3, DIRAS1, DISC1, DKK1, DLC1, DNAAF3, DNAH1, DNAH17, DNAJA1, DNAJC6, DNER, DOCK2, DOCK3, DOCK8, DOP1B, DORIP1, DPP10, DPPA2, DPYSL2, DRGX, DSC2, DSC3, DUSP3, DYNC1I1, DYNLT2, ECEL1, EDA, EFCAB12, EFEMP1, EFHD1, EFNA3, EFNB2, EGLN3, EIF4E3, EIF4EBP1, ELAPOR1, ELMO3, ELN, EML2, EMP1, ENO3, ENTPD2, EPB41L3, EPB41L4A, EPCAM, EPHA2, EPHX2, EPS8L3, ERBB3, ERBB4, ERFE, ERG, ERN1, ERV3-1, ESPN, ETNPPL, EVA1A, EVPLL, EYA4, F10, FAAH2, FAM13C, FAM167A, FAM217B, FAM219B, FAM227A, FBF1, FBLN5, FBN1, FBN2, FBXO32, FBXO4, FBXO43, FER, FGF11, FGF13, FGF2, FGFBP1, FGFR2, FHL1, FJX1, FLT3LG, FNDC10, FOSL1, FOXC1, FOXC2, FOXN4, FOXO6, FRMD3, FRMD4B, FRMD6, FRMD8, FRMPD4, FSCN2, FSTL1, FXYD3, FXYD4, FZD10, GAB1, GABBR1, GABRD, GAGE12D, GAGE12J, GAGE13, GAL3ST1, GALNT13, GALNTL6, GALT, GARNL3, GATA5, GBP2, GCHFR, GDF15, GDF6, GEM, GET1-SH3BGR, GFPT1, GJB2, GJB3, GKAP1, GLCE, GLIS3, GNAO1, GNAZ, GNG7, GOLGA8A, GOLGA8B, GOLT1B, GPC2, GPC4, GPC5, GPCPD1, GPNMB, GPR153, GPR160, GPR173, GPR35, GPR63, GPR68, GPT, GPT2, GRAMD4, GRB10, GRB14, GRTP1, GSTA4, GSTO2, GSTT2, GTPBP2, GTSF1, GXYLT2, GYG2, H1-0, H2BC26, H2BC9, H4C14, H4C15, H6PD, HAL, HAP1, HAS2, HBEGF, HCN3, HDAC9, HEBP2, HEG1, HERPUD1, HES4, HEY2, HFE, HGD, HHLA2, HIVEP3, HLA-F, HMCN2, HMGA2, HNF4A, HOOK2, HOXA1, HOXB3, HOXB9, HPD, HS6ST3, HSD17B13, HSF4, HSP90AA1, HSPA8, HSPB1, HSPB6, HSPH1, HTR1D, HTR2C, HYAL3, HYKK, ICAM1, IDH1, IFFO2, IFI16, IFI27, IFIH1, IGF2BP2, IGFBP3, IGIP, IL11RA, IL17REL, IL18, IL1R1, IL20RB, IL4R, IL7R, INHBB, INHBE, INKA2, INPP5J, INSIG2, INSL4, IQCH, IRAK1BP1, IRF5, IRF6, IRF7, IRX3, ISG20, ISL1, ISL2, ITGA2B, ITGA7, ITGAD, ITGB2, ITPRIP, JAG1, JAK3, JMY, KALRN, KANK4, KCNAB2, KCND3, KCNH3, KCNH5, KCNIP3, KCNJ18, KCNK6, KCNMB4, KCNQ1, KCTD13, KDM6B, KDM7A, KHK, KIAA0319, KIF16B, KIF17, KIF21B, KIRREL1, KIZ, KLC4, KLF12, KLF4, KLF8, KLHDC7A, KLHDC9, KLHL11, KLHL24, KLK1, KLLN, KMT5C, KNDC1, KPNA7, KREMEN1, KRT15, KRT17, KRT34, KRT8, KRT80, KRT9, KSR1, LAMA3, LAMB3, LAMC2, LAT2, LCN10, LCN15, LDHD, LGR4, LHFPL6, LIMA1, LINGO2, LIPT1, LMNTD2, LMX1B, LRMDA, LRRC15, LRRC31, LRRC55, LRRC8D, LTBP4, LUZP2, MAB21L4, MAFA, MAFK, MAGEA12, MAGEB17, MAGEB2, MAGED1, MAMDC2, MAMDC4, MAMLD1, MAP3K12, MAPK8IP1, MARCOL, MARVELD2, MASP1, MAST1, MATR3, MB, MB21D2, MCC, MDFIC, MDGA1, MDK, MECOM, MEGF6, MEIS2, METTL15, MFNG, MGAT4A, MGAT5, MIA2, MIB2, MISO1, MISP3, MLC1, MLXIPL, MMD, MOGAT3, MOSPD3, MPP7, MPZL2, MRNIP, MRPL30, MSLN, MSRB3, MST1, MT-ND6, MT1E, MT1X, MTMR11, MTNAP1, MUC16, MUC5B, MXI1, MYC, MYL9, MYLK, MYO15B, MYO18A, MYO1A, MYO7B, MYPN, MZF1, N4BP3, NAA11, NAT16, NCCRP1, NDUFAF8, NEBL, NEK10, NEU3, NFIL3, NGEF, NIBAN1, NICN1, NIPA1, NKTR, NKX3-2, NMNAT3, NMRK1, NNMT, NOG, NOSTRIN, NOXA1, NPHS1, NPIPA1, NPIPA5, NPIPA7, NPIPA8, NR4A2, NR4A3, NREP, NRG2, NRL, NRTN, NRXN2, NRXN3, NTN4, NUDT7, NUPR1, NWD1, NXPH4, OASL, OBSCN, ODAD3, OGFRL1, OLFML1, OLR1, OPLAH, OPTN, ORAI2, OSBPL10, OSBPL6, OSR2, OTOG, OTUD7A, OVGP1, P2RX5, P4HA3, PABPC1L, PAGE1, PAIP2B, PAK6, PAN2, PAOX, PAPLN, PAPPA, PAPPA2, PAPSS2, PAQR6, PAQR8, PARP10, PARP3, PAX6, PC, PCDH1, PCDH12, PCDH7, PCDH9, PCK1, PCK2, PCSK1, PCSK4, PCYOX1L, PDE10A, PDE1A, PDE7B, PDGFD, PDK1, PDK3, PDK4, PDLIM3, PDXP, PDZD2, PDZD7, PDZK1IP1, PELI2, PER2, PEX11G, PFKFB4, PGF, PGM2L1, PGPEP1, PHF21A, PHGDH, PHLDA2, PHPT1, PHYKPL, PID1, PIGZ, PILRA, PIMREG, PIP5K1B, PIP5KL1, PKD1, PKD2, PLAC8, PLAT, PLBD1, PLCB1, PLCD1, PLCH1, PLCH2, PLEKHA5, PLEKHG1, PLEKHG5, PLIN4, PLK2, PLSCR4, PLXNA3, PMAIP1, PMCH, PMF1-BGLAP, PMM1, PNCK, PNMA2, PNPLA7, POLR1G, POPDC1, POU2F3, PPARGC1A, PPFIA4, PPM1H, PPP1R14D, PPP2R2B, PPP2R5B, PRDM16, PRDM6, PRKCB, PRKD1, PRODH, PROS1, PRPF40B, PRPH, PRR15, PRRT2, PRSS16, PRTG, PRTN3, PRX, PSAPL1, PSAT1, PSMB9, PSMD1, PSPH, PTCH2, PTGDS, PTGES, PTGES3L-AARSD1, PTGS2, PTK2B, PTK6, PTN, PTP4A1, PTP4A3, PTPN13, PTPRB, PTPRH, PTPRU, PXK, PXMP4, PXYLP1, PZP, QPRT, QRICH2, R3HDM2, RAB11FIP4, RAB17, RAB26, RAB37, RAD54L2, RADX, RAPGEF2, RASA4, RASA4B, RASAL2, RASGEF1B, RASGRP2, RASSF6, RBCK1, RC3H1, RCOR2, RDH5, RFX3, RGL3, RGS11, RGS2, RGS5, RHBDL1, RHBDL2, RHBDL3, RHEBL1, RHOU, RHPN1, RIGI, RIMKLA, RIPK4, RMI2, RNASE4, RND1, RND3, RNF146, RNF157, RNF182, RNF187, RNF223, RNF39, RNF4, RNF43, ROM1, ROR1, RORC, RREB1, RTKN2, RTN2, RUNDC3B, RWDD2A, S100A14, S100A3, S100P, S100PBP, S1PR1, SAMD11, SAMD12, SAT1, SATB1, SCARA5, SCIN, SCN4A, SCNN1A, SCNN1D, SCUBE1, SDC2, SDR16C5, SEC31B, SELENBP1, SELENOP, SEMA3A, SEMA5A, SEMA7A, SEPSECS, SEPTIN1, SEPTIN3, SERPINB1, SERPINF2, SERPINH1, SERTAD4, SESN2, SESN3, SETDB2, SEZ6L2, SGCZ, SGK1, SGSM1, SH2D3C, SH2D6, SH3BGRL2, SH3BP2, SH3GL2, SH3TC1, SH3TC2, SHC2, SHD, SHFL, SHOX2, SIAE, SIRPA, SLC12A1, SLC19A1, SLC22A4, SLC23A1, SLC25A27, SLC25A36, SLC25A42, SLC25A45, SLC27A1, SLC27A2, SLC27A6, SLC29A4, SLC2A13, SLC35E2B, SLC38A3, SLC43A1, SLC50A1, SLC51B, SLC67A1, SLC6A15, SLC6A16, SLC6A9, SLC7A2, SLC7A7, SLCO1B3, SLCO2B1, SLFN5, SLIT1, SMC1B, SMOC1, SMOX, SMPD3, SMPDL3A, SNAI2, SNAP25, SNED1, SNURF, SNX15, SOAT1, SOCS3, SORBS1, SORBS2, SOX17, SOX7, SOX9, SP5, SPAG4, SPHK1, SPINK1, SPINK5, SPINK6, SPIRE2, SPMIP4, SPOCK1, SPRY1, SRM, ST6GALNAC2, STARD5, STARD9, STC2, STOX1, STRA6, STX11, STX1A, STXBP6, SULT1A3, SUSD2, SVEP1, SVOPL, SYT17, SZRD1, TAGLN, TBC1D3D, TBC1D5, TBX19, TC2N, TCEA2, TCEA3, TCEANC, TCF20, TCF7, TCF7L1, TCIRG1, TCN2, TCP11L2, TDRD9, TEF, TEKTIP1, TENT5B, TENT5C, TESC, TESK2, TGFA, TGFB2, TGIF2, TGM1, THBS1, THEM5, THSD4, TINAGL1, TJP3, TLCD2, TLE4, TLL2, TLR3, TM4SF5, TMC4, TMEM116, TMEM156, TMEM158, TMEM253, TMEM37, TMEM40, TMEM47, TMEM52, TMEM52B, TMEM79, TMEM9, TMEM91, TMPRSS4, TMPRSS9, TMT1A, TNC, TNFRSF10D, TNFRSF12A, TNFRSF1B, TNFRSF21, TNFRSF25, TNFRSF9, TNNC1, TNS4, TNXB, TOMM40L, TOX3, TP73, TPD52L1, TPPP, TRABD2B, TRAF1, TRANK1, TRIB3, TRIM10, TRIM15, TRIM2, TRIM36, TRIML2, TRPM4, TSC22D3, TSHZ2, TSNARE1, TSPAN1, TSPAN18, TSSK6, TTLL1, TUBB2B, TUBE1, TUBG2, TXLNA, TXNIP, TXNRD1, UBASH3B, UBD, UBFD1, UBTD1, ULBP1, ULK1, UNC5B, UPK3B, UPRT, USH1C, UTRN, VAV3, VEGFA, VEPH1, VGLL3, VIL1, VIPR2, VPS37D, VWA7, WDR31, WDR72, WDR77, WDR90, WFDC1, WFIKKN1, WNT5A, WNT6, WTIP, XAGE2, XBP1, XYLT1, YAP1, YARS1, YJU2B, YPEL2, YPEL3, YPEL4, YPEL5, ZACN, ZBED8, ZBTB37, ZBTB46, ZBTB7C, ZC3H6, ZDBF2, ZDHHC1, ZDHHC2, ZFP3, ZFP62, ZFP90, ZMAT1, ZNF117, ZNF140, ZNF213, ZNF250, ZNF251, ZNF311, ZNF365, ZNF391, ZNF395, ZNF396, ZNF397, ZNF420, ZNF449, ZNF467, ZNF48, ZNF497, ZNF501, ZNF514, ZNF524, ZNF575, ZNF621, ZNF713, ZNF75A, ZNF76, ZNF778, ZNF821, ZNF84, ZNF862, ZNFX1, ZNRD2, ZSWIM9
